Gene lists read by software from the paper's tables and supplementary files (Rummagene). Names were converted to human gene symbols, whatever the organism studied; row order is not kept.

Genes (10): BDNF, COMT, DRD2, DRD3, DRD4, NRXN3, OPRD1, OPRK1, OPRM1, SLC6A4
Column: nihms-1931791.nxml--Genes
Caption: with African Americans and other ethnic groups, for example, just for OUD, see modified **Table 2**  Publications on gene variants associated with opioid use disorder (OUD) as related to diversity of study cohortDRD2DRD3DRD4OPRM1OPRD1KCNC1; KCNG2OPRK1BDNFNRXN3COMTSLC6A4

Paper: PMC10601302
